Paper: PMC6635077
Gene lists read by software from the paper's tables and supplementary files (Rummagene). Names were converted to human gene symbols, whatever the organism studied; row order is not kept.

Column: v1.xml-Table_3-Mutations
Genes (18): ASXL1, BCOR, CBL, EZH2, IDH1, IDH2, JAK3, NPM1, NRAS, NSD1, RAD21, RUNX1, SRSF2, STAG2, STAT3, TET2, TP53, WT1

Column: v1.xml-Table_4-Molecular_Mutations
Genes (12): ASXL1, BCORL1, IDH1, IDH2, JAK3, NPM1, SRSF2, STAG2, STAT3, TET2, TP53, WT1
